Paper: PMC10009989
Gene lists read by software from the paper's tables and supplementary files (Rummagene). Names were converted to human gene symbols, whatever the organism studied; row order is not kept.

Column: 12964_2023_1076_MOESM2_ESM.docx-4-Gene
Caption: A549 and H**1**  Additional file 1. Figure S1. Design of specific oligonucleotides for siRNA of EIF5A1 and EIF5A2. Figure S2. Fibronectin, FHOD1, Ezrin and SNAI1 protein sequence. Figure S3. Linearity between cell density and MTS absorbance at 490 nm. Table S1. List of primary antibodies used for western blot. Table S2. List of primary antibodies used for immunohistochemistry and immunofluorescence. Table S3. List of secondary antibodies used for immunofluorescence. Table S4. Summary of the clinicopathological and immunohistochemical features of the patients included in the study. Table S5. List of oligonucleotide sequences used in RT-qPCR
Genes (8): EIF5A, EIF5A2, EZR, FHOD1, FN1, MTA1, RPS26, SNAI1
